Paper: PMC8549032 (part 2 of 3)
Source: Rummagene, which extracts columns of genes from supplementary tables. Genes are given as human symbols even where the study used another organism, and not in the table's order.

Column: BPA-31-e12996-s002.xlsx-Diff_p-sites_MA_NFT_I-II-Gene; BPA-31-e12996-s003.xlsx-Entorhinal_I-II_stage-Unnamed_2
Genes (65): ABCA2, ABLIM2, ADD1, AKAP12, ANK3, ARHGAP39, BCL2L13, BSN, CAMK2B, CAP2, CNP, CTNNA2, CTNND2, DLGAP1, DPYSL2, DST, DYNC1LI1, EPB41L1, EPB41L2, GGT7, HNRNPC, HNRNPH2, HSD17B4, ITSN1, LMNA, MAGI2, MAP1B, MAP1S, MAP2, MAP7D1, MAPT, MAST1, MBP, MINK1, NCAPD3, NEFM, OSTF1, PALM, PCLO, PI4K2A, PITPNM3, PRKAR2A, PRKAR2B, PRKCE, PRKRA, PRRT2, RCAN3, RNPS1, RRAGC, RTN3, RTN4, SEC31A, SPTBN1, SRRM1, SRRM2, STXBP1, TALDO1, TBC1D1, TJP2, TMEM233, TPI1, TRIM2, TUBA1B, TUBGCP3, YAP1

Column: BPA-31-e12996-s002.xlsx-Diff_p-sites_MA_NFT_III-IV-Gene; BPA-31-e12996-s003.xlsx-Entorhinal_III-IV_stage-Unnamed_2
Genes (134): AAK1, ABI2, ACTB, ADAM22, ADD2, AKAP12, AMPH, ANK2, ANK3, ANKRD13D, ARHGAP1, ARHGEF2, ARHGEF7, ATP1A1, ATP1A2, ATP1A3, ATRX, BAD, BRSK1, BRSK2, BSN, CACNG3, CAMK2A, CAMK2B, CAP2, CARMIL2, CCDC6, CCM2, CEND1, CEP170B, CRMP1, CTIF, CTNNA2, CTNND2, DCLK1, DLGAP1, DMTN, DMXL2, DNAJA4, DNAJC6, DPYSL2, DTD1, DYNC1LI1, DYNC1LI2, EIF4B, ELFN2, EPB41L1, EPB41L3, FAM169A, FGF12, GAP43, GAPDH, GNL1, GRM5, GSK3A, HDGF, HSP90AB1, HSPA12A, IQSEC1, KCNAB2, KCTD12, KIAA1549L, KIF21A, L1CAM, LSP1, MAP1A, MAP1B, MAP1S, MAP2, MAPT, MBP, MECP2, MIOS, MPP2, MTRES1, MYH9, NANS, NECTIN1, NEFH, NEFM, NFASC, NUCKS1, OGA, OSTF1, PACSIN1, PAK1, PALM, PEA15, PEX19, PGM2L1, PLCL2, PLP1, PML, PRKAR2B, PSD, PTGES3, RALGAPB, RIMS1, RNPS1, RPH3A, RPLP0, RPLP1, RRAGC, RTN3, SCN2A, SGIP1, SHANK1, SLC4A4, SNTA1, SPTBN1, SRCIN1, SRRM1, SRRM2, SRSF6, STXBP1, SYN1, SYN3, TALDO1, TERF2IP, TJP1, TJP2, TP53BP1, TPD52L2, TPPP, TRIM2, TSC2, TUBA1B, TUBGCP3, UBE2O, UBR4, UCHL1, USP24, VCL, WIPF3

Column: BPA-31-e12996-s002.xlsx-Diff_p-sites_MA_NFT_V-VI-Gene; BPA-31-e12996-s003.xlsx-Entorhinal_V-VI_stage-Unnamed_2
Genes (117): AAK1, ABCA2, ABI2, ACTB, ADD1, ADD2, ADD3, AKAP12, ANK2, ANK3, ASMTL, ATP1A1, ATP1A2, ATP1A3, ATP5F1B, ATP8A1, BAD, BAG6, BIN1, BRSK1, BSN, CAMK2A, CAMK2B, CAMK4, CAMSAP1, CCNY, CDC37, CHGA, CNP, CRMP1, CTIF, CTNNA1, CTNNA2, CTNND2, DNAJA4, DYNC1I1, DYNC1LI1, EHD2, EIF4B, EIF5, EPB41L1, EPB41L3, EPS15L1, FGF12, GAP43, HACD3, HBA1, HDAC2, HNRNPU, HSP90AA1, HSP90AB1, HSPA12A, HSPB1, KIAA1549L, LMNA, MAP1A, MAP1B, MAP2, MAP4, MAPT, MAST1, MBP, MDH1, MPP2, MTFR1L, MTRES1, MYH9, MYL12A, NANS, NECTIN1, NEFH, NEFM, NUCKS1, OSBP, OSTF1, PACS1, PAK1, PALM, PCYT2, PDE1C, PEX5L, PGM1, PGM2L1, PGM3, PLEC, PLP1, PML, PRKAB2, PRKCE, PRKCG, PRKRA, PSD, RNPS1, RPLP1, RTN4, SCN2A, SGIP1, SIRT2, SLC6A17, SPARCL1, SPTBN1, SRRM1, SRRM2, STRN3, SUDS3, SV2A, SYNM, SYNPO2, TAGLN2, TALDO1, TERF2IP, TJP1, TMEM233, TRIM2, TUBGCP3, YAP1, YWHAZ

Column: BPA-31-e12996-s001.xlsx-ENTORHINAL_NFT_I-II_SYNGO-your_genelist_input
Caption: to biological process (BP) and cellular component (CC). Lists may be seen in Table **S6**  TABLE S6 Dysregulated synaptic proteins as revealed with SynGO showing the total number of proteins, and proteins classified according to the biological process (BP) and the cellular component (CC) in the EC and FC at different stages of NFT pathology. Duplicates are seen in both lists (BP and CC); for example, SNCB has annotation BP (synaptic vesicle endocytosis‐GO:0048488) and CC (presynaptic cytosol‐GO:0099523). The same protein may appear several times  Click here for additional data file
Genes (37): ACTC1, ACTN2, ADD1, AGRN, AKAP12, ARHGAP39, BSN, CACNA2D1, CAMK2B, CNTN2, CTNNA2, CTNND2, DLGAP1, DPYSL2, FGA, FGB, FGG, HNRNPH2, ITSN1, MAGI2, NDRG1, NEFM, PCLO, PPFIA2, PRKAR2A, PRKAR2B, PRKCE, PRRT2, PTPRF, RHEB, RPS2, RPS3A, RTN3, RTN4, SNCB, SPTBN1, STXBP1

Column: BPA-31-e12996-s001.xlsx-ENTORHINAL_NFT_III-IV_SYNGO-your_genelist_input
Genes (67): AAK1, ABI2, ACTB, ACTC1, ADAM22, ADD2, AKAP12, AMPH, AP1G1, APP, ARHGEF2, ARHGEF7, ATP1A3, ATP6V1G2, BSN, CACNA2D1, CACNG3, CALB1, CAMK2A, CAMK2B, CAMK4, CTNNA2, CTNND2, DLGAP1, DMXL2, DNAJC6, DPYSL2, EIF4B, EIF5A, FGA, FGB, FGG, GAP43, GAPDH, GRM5, IQSEC1, KCNAB2, L1CAM, MECP2, MPP2, MYO6, NEFH, NEFM, PACSIN1, PAK1, PRKAR1B, PRKAR2B, PRKCB, PSD, RIMS1, RPH3A, RPLP0, RPLP1, RTN3, SCN2A, SGIP1, SGTA, SHANK1, SPTBN1, SRCIN1, STXBP1, SYN1, SYN3, TSC2, VAMP1, VDAC1, YWHAH

Column: BPA-31-e12996-s001.xlsx-ENTORHINAL_NFT_V-VI_SYNGO-your_genelist_input
Genes (56): AAK1, ABI2, ACTB, ADD1, ADD2, ADD3, AKAP12, ANXA1, ANXA5, APP, ATP1A3, ATP8A1, BCAS1, BIN1, BSN, CALD1, CAMK2A, CAMK2B, CAMK4, CLU, CTNNA2, CTNND2, CTTN, EIF4B, EPS15L1, FGA, FGB, FGG, GAP43, HNRNPU, LAMA5, LAMB2, LRRC4B, MPP2, NDRG1, NEFH, NEFM, PAK1, PRKCB, PRKCE, PRKCG, PSD, RPLP1, RTN4, SCN2A, SGIP1, SGTA, SIRT2, SLC6A17, SNCB, SPARCL1, SPTB, SPTBN1, SV2A, TNR, YWHAZ

Column: BPA-31-e12996-s001.xlsx-FRONTAL_NFT_I-II_SYNGO-your_genelist_input
Genes (34): AAK1, ADD1, ADD2, AKR1A1, APBB1, ARHGEF2, ATP8A1, BAIAP3, CADPS, CAMK2B, CTNNA2, DBN1, DMD, DPYSL2, FEZ1, GAPDH, GIT1, GPM6A, GRM5, MARCKS, NPY1R, PAK1, PCLO, PRKCG, RPH3A, RPLP1, RTN3, RTN4, SCN2A, SGIP1, SPTBN1, SPTBN2, SV2B, SYNPO

Column: BPA-31-e12996-s001.xlsx-FRONTAL_NFT_III-IV_SYNGO-your_genelist_input
Genes (32): ACTB, ADD1, ANKS1B, BSN, CAMK2B, CPLX2, CTNNA2, DLGAP1, DPYSL2, FEZ1, FGA, GAP43, GPM6A, GRM5, INA, IQSEC1, L1CAM, MARCKS, MARCKSL1, NEFM, PCLO, PRKCG, PRRT2, RPLP0, RTN3, RTN4, SGIP1, SPARCL1, SPTBN1, SRCIN1, SYNGAP1, WNK1

Column: BPA-31-e12996-s001.xlsx-FRONTAL_NFT_V-VI_SYNGO-your_genelist_input
Genes (32): AAK1, ADD2, ALDOC, APP, ATP1A3, ATP8A1, BSN, CAMK2A, CDH10, CTNNA2, DLG2, DLGAP1, DLGAP3, DPYSL2, DYNLL2, GAP43, GAPDH, GRM5, IQSEC1, L1CAM, MARCKS, PACSIN1, PIN1, PRKCG, PRRT2, RTN4, SCN2A, SGIP1, SPTBN2, SYNPO, SYP, WNK1

Column: BPA-31-e12996-s004.xlsx-Quantified_proteome-Gene
Caption: was variable depending on the stage and region with no apparent predetermined patterns (Table **S4**)  TABLE S4 Identification of proteins, differentially expressed proteins, phosphosites, and differentially modulated phosphosites in FC area 8 at stages I–II, III–IV, and V–VI of NFT pathology compared with middle‐aged (MA) individuals  Click here for additional data file
Genes (2144): A2M, AAK1, AAMDC, AARS1, AARSD1, AASDHPPT, ABAT, ABCE1, ABHD10, ABHD14B, ABHD6, ABI1, ABI2, ABLIM1, ABR, ABRACL, ABRAXAS2, ACAA1, ACAA2, ACAD9, ACADM, ACADS, ACADSB, ACADVL, ACAN, ACAT1, ACAT2, ACBD7, ACLY, ACO1, ACO2, ACOT1, ACOT13, ACOT7, ACOT8, ACOT9, ACOX1, ACP1, ACSL6, ACSS1, ACSS3, ACTC1, ACTG1, ACTN1, ACTN2, ACTN4, ACTR10, ACTR1A, ACTR1B, ACTR2, ACTR3, ACTR3B, ACYP1, ACYP2, ADAM10, ADAM22, ADAM23, ADAR, ADD2, ADD3, ADGRL1, ADH5, ADIRF, ADPRS, ADSS2, AFDN, AFG3L2, AGAP1, AGAP2, AGAP3, AGFG1, AGK, AGL, AGPAT5, AGRN, AGT, AHCY, AHCYL1, AHCYL2, AHNAK, AHNAK2, AHSA1, AIDA, AIFM1, AIMP1, AIMP2, AJM1, AK1, AK2, AK3, AK4, AK5, AKAP12, AKR1A1, AKR1B1, AKR7A2, ALAD, ALB, ALCAM, ALDH1A1, ALDH1B1, ALDH1L1, ALDH2, ALDH3A2, ALDH4A1, ALDH5A1, ALDH6A1, ALDH7A1, ALDH9A1, ALDOA, ALDOC, AMER2, AMPD2, AMPH, ANK2, ANK3, ANKMY2, ANKRD29, ANLN, ANXA1, ANXA11, ANXA2, ANXA3, ANXA4, ANXA5, ANXA6, ANXA7, AP1B1, AP1M1, AP2A1, AP2A2, AP2B1, AP2M1, AP2S1, AP3B2, AP3D1, AP3M2, AP3S1, APBB1, APCS, APEH, APLP1, APMAP, APOA1, APOB, APOD, APOE, APOL2, APOO, APP, APPL1, APPL2, APRT, AQP4, ARCN1, ARF1, ARF4, ARFGAP1, ARFGEF2, ARFGEF3, ARHGAP1, ARHGAP21, ARHGAP26, ARHGAP35, ARHGAP44, ARHGDIA, ARHGEF11, ARHGEF12, ARHGEF2, ARL3, ARL6IP5, ARMCX3, ARPC1A, ARPC1B, ARPC2, ARPC3, ARPC4, ARPC5, ARPC5L, ARPIN, ARRB1, ARRB2, ARSA, ASAH1, ASAP1, ASMTL, ASPA, ASPSCR1, ASRGL1, ASS1, ASTN1, ATAD3A, ATAT1, ATCAY, ATG4B, ATG7, ATIC, ATL1, ATP1A1, ATP1A2, ATP1A3, ATP1B1, ATP1B2, ATP1B3, ATP2A2, ATP2B1, ATP2B2, ATP2B3, ATP5F1A, ATP5F1B, ATP5F1C, ATP5ME, ATP5MG, ATP5MK, ATP5PB, ATP5PD, ATP5PF, ATP5PO, ATP6AP1, ATP6V0D1, ATP6V1A, ATP6V1B2, ATP6V1C1, ATP6V1D, ATP6V1E1, ATP6V1F, ATP6V1G2, ATP6V1H, ATP8A1, ATP9A, ATXN10, AUH, B4GAT1, BAG3, BAG5, BAG6, BAIAP2, BASP1, BBOX1, BCAM, BCAN, BCAP31, BCAS1, BCAS3, BCAT1, BCKDHA, BCKDHB, BCL2L13, BCLAF1, BDH1, BDH2, BGN, BIN1, BLVRA, BLVRB, BORCS5, BPGM, BPNT1, BRK1, BRSK1, BSG, BSN, BTBD8, BUB3, C11orf68, C1QBP, C1orf198, C2CD2L, C2CD5, C3, CA1, CA2, CA4, CAB39L, CACNA2D1, CACYBP, CADM1, CADM2, CADM3, CADM4, CADPS, CALB1, CALB2, CALD1, CALM3, CALR, CALU, CAMK1, CAMK1D, CAMK2A, CAMK2B, CAMK2G, CAMK4, CAMKK1, CAMKK2, CAMKV, CAMSAP3, CAND1, CAND2, CANX, CAP1, CAP2, CAPG, CAPN1, CAPN2, CAPN5, CAPNS1, CAPRIN1, CAPS, CAPZA1, CAPZA2, CAPZB, CARMIL2, CARNS1, CARS1, CARTPT, CASKIN1, CAST, CAT, CAVIN1, CAVIN2, CBR1, CBR4, CC2D1B, CCAR2, CCDC136, CCDC6, CCDC92, CCDC93, CCT2, CCT3, CCT4, CCT5, CCT6A, CCT7, CCT8, CD14, CD200, CD38, CD44, CD47, CD59, CD9, CD99L2, CDC37, CDC42, CDC42BPA, CDC42BPB, CDC42EP1, CDC42EP4, CDC50A, CDH10, CDH13, CDH2, CDK5, CDK5RAP3, CDKL5, CDV3, CELF2, CEND1, CEP170, CEP170B, CEP41, CFB, CFH, CFL1, CFL2, CHCHD3, CHCHD6, CHDH, CHGA, CHGB, CHL1, CHMP4A, CHMP4B, CHMP6, CHN1, CHORDC1, CHP1, CIRBP, CISD1, CIT, CKAP5, CKB, CLASP1, CLASP2, CLIC1, CLIC4, CLINT1, CLIP1, CLPB, CLSTN1, CLTA, CLTC, CLU, CLVS2, CMAS, CMPK1, CNDP1, CNDP2, CNKSR2, CNKSR3, CNN1, CNN3, CNOT12, CNP, CNPY2, CNRIP1, CNTN1, CNTN2, CNTNAP1, CNTNAP2, CNTNAP5, COA6, COL14A1, COL18A1, COL1A2, COL4A1, COL4A2, COL6A1, COL6A2, COL6A3, COMT, COPA, COPB2, COPS2, COPS3, COPS4, COPS5, COPS6, COPS7A, COPS8, COPZ1, COQ7, CORO1A, CORO1B, CORO1C, CORO2B, COTL1, COX4I1, COX5A, COX5B, COX6B1, COX6C, COX7A2, COX7A2L, COXFA4, CP, CPE, CPLX2, CPM, CPNE1, CPNE3, CPNE4, CPNE5, CPNE6, CPPED1, CPT1A, CPT2, CRABP1, CRACDL, CRAT, CRBN, CRIP2, CRK, CRKL, CRMP1, CRTAC1, CRTC1, CRYAB, CRYL1, CRYM, CRYZ, CRYZL1, CS, CSDE1, CSE1L, CSNK1E, CSNK2A1, CSNK2B, CSRP1, CST3, CSTB, CTBP1, CTNNA1, CTNNA2, CTNNB1, CTNND1, CTNND2, CTSB, CTSD, CTSZ, CTTN, CUL1, CUL3, CUL4B, CUL5, CUTA, CYB5B, CYB5R1, CYB5R2, CYB5R3, CYC1, CYCS, CYFIP1, CYFIP2, CYRIA, CYRIB, CZIB, DAAM2, DAG1, DARS1, DBI, DBN1, DBNL, DBT, DCAF7, DCLK1, DCLK2, DCTN1, DCTN3, DCTN4, DCTN6, DCX, DCXR, DDAH1, DDAH2, DDB1, DDHD2, DDT, DDX1, DDX17, DDX39B, DDX42, DDX5, DDX6, DECR1, DEFA3, DEK, DGKB, DGKG, DGLUCY, DHRS7, DHX30, DHX9, DIABLO, DIP2B, DIP2C, DIRAS1, DIRAS2, DLAT, DLD, DLG1, DLG3, DLG4, DLGAP3, DLST, DMWD, DMXL2, DNAJA1, DNAJA2, DNAJA3, DNAJA4, DNAJB2, DNAJB4, DNAJB6, DNAJC11, DNAJC13, DNAJC5, DNAJC6, DNM1, DNM1L, DNM2, DNM3, DNPEP, DNPH1, DPP3, DPP6, DPYSL2, DPYSL3, DPYSL4, DPYSL5, DSP, DST, DSTN, DTYMK, DUSP3, DYNC1H1, DYNC1I1, DYNC1I2, DYNC1LI1, DYNC1LI2, DYNLL1, DYNLL2, DYNLRB1, EARS2, ECH1, ECHDC1, ECHS1, ECI1, ECSIT, EDIL3, EEA1, EEF1A2, EEF1B2, EEF1D, EEF1G, EEF2, EFHD2, EFTUD2, EHD1, EHD2, EHD3, EHD4, EIF1, EIF2B2, EIF2S1, EIF2S3, EIF3A, EIF3B, EIF3C, EIF3D, EIF3E, EIF3I, EIF3J, EIF3L, EIF4A1, EIF4A2, EIF4A3, EIF4B, EIF4E, EIF4G2, EIF4G3, EIF4H, EIF5, EIF5A, EIF6, EIPR1, ELAVL1, ELAVL2, ELAVL3, ELMO1, ELOB, ELOC, EMC2, EML2, ENAH, ENDOD1, ENO1, ENO2, ENOPH1, ENPP6, ENSA, EPB41L1, EPB41L3, EPDR1, EPHA4, EPHX1, EPHX2, EPM2AIP1, EPN1, EPN2, EPRS1, EPS15, EPS15L1, ERC1, ERC2, ERLIN2, ERMN, ERP29, ERP44, ESD, ESYT1, ESYT2, ETFA, ETFB, ETFDH, ETHE1, EVL, EXOC2, EXOC3, EXOC4, EXOC7, EXOC8, EZR, F13A1, FABP3, FABP5, FABP7, FAF1, FAF2, FAHD1, FAHD2A, FAM120A, FAM169A, FAM171B, FARP1, FARSA, FARSB, FASN, FBXL16, FBXO2, FCSK, FDPS, FDXR, FECH, FERMT2, FGA, FGB, FGF1, FGG, FH, FHL1, FIBP, FKBP1A, FKBP1B, FKBP2, FKBP3, FKBP4, FKBP5, FKBP8, FLNA, FLNB, FLNC, FLOT1, FLOT2, FMN2, FMNL2, FMOD, FN1, FN3K, FN3KRP, FNBP1, FNTA, FOLH1, FSCN1, FSD1, FSD1L, FTH1, FTO, FUBP1, FUBP3, FUS, G3BP1, G3BP2, G6PD, GAA, GABARAPL2, GABBR2, GABRA1, GABRB2, GABRG2, GAD1, GAD2, GALK1, GALM, GAMT, GANAB, GAPDH, GAPVD1, GARS1, GAS7, GATD1, GATD3, GATM, GCDH, GCLC, GCLM, GDA, GDAP1, GDAP1L1, GDI1, GDI2, GET3, GFAP, GFRA2, GGA1, GGCT, GIPC1, GJA1, GLIPR2, GLO1, GLOD4, GLRX3, GLS, GLUD1, GLUL, GM2A, GMFB, GMPPB, GMPS, GNA11, GNA13, GNAI1, GNAI2, GNAI3, GNAO1, GNAQ, GNAZ, GNB1, GNB2, GNB4, GNB5, GNG10, GNG12, GNG2, GNG3, GNG7, GNL1, GNPDA1, GNPDA2, GOLGA3, GOPC, GOT1, GOT2, GPC1, GPD1, GPD1L, GPD2, GPHN, GPI, GPM6A, GPR158, GPRIN1, GPS1, GPSM1, GPX1, GPX4, GRB2, GRHPR, GRIA2, GRIPAP1, GRK2, GRM3, GRPEL1, GSDME, GSK3A, GSK3B, GSN, GSPT1, GSR, GSS, GSTK1, GSTM2, GSTM3, GSTM5, GSTO1, GSTP1, GSTT2B, GTF2I, GUCY1B1, GUK1, GYG1, H1-2, H2BC13, H2BC21, HACD3, HADH, HADHA, HADHB, HAGH, HAPLN1, HAPLN2, HAPLN4, HARS1, HBB, HBD, HBG2, HBS1L, HCFC1, HDAC11, HDAC2, HDDC2, HDGFL3, HDHD2, HDHD3, HDLBP, HEBP1, HEBP2, HECTD3, HEPACAM, HERC4, HGS, HIBADH, HIBCH, HINT1, HINT2, HINT3, HIP1, HIP1R, HK1, HLA-C, HLA-DRA, HMGB1, HMGCL, HMOX2, HNRNPA0, HNRNPA1, HNRNPA2B1, HNRNPA3, HNRNPAB, HNRNPC, HNRNPD, HNRNPDL, HNRNPF, HNRNPH1, HNRNPH2, HNRNPL, HNRNPM, HNRNPU, HNRNPUL2, HOMER1, HOOK3, HP, HP1BP3, HPCA, HPCAL4, HPRT1, HPX, HSD17B10, HSD17B12, HSD17B4, HSD17B8, HSDL1, HSDL2, HSP90AA1, HSP90AB1, HSP90B1, HSPA12A, HSPA1B, HSPA2, HSPA4, HSPA4L, HSPA5, HSPA8, HSPA9, HSPB1, HSPB6, HSPD1, HSPE1, HSPG2, HSPH1, HTRA2, HUWE1, HYCC2, HYI, HYOU1, IARS1, IARS2, ICAM5, IDH1, IDH2, IDH3A, IDH3B, IDH3G, IGBP1, IGSF8, ILF2, ILF3, ILK, IMMT, IMPA1, IMPDH2, INA, INF2, INPP4A, IPO5, IPO7, IQGAP1, IQSEC1, IQSEC2, IRGQ, ISCA2, ISCU, ISOC1, IST1, ISYNA1, ITGAV, ITGB1, ITGB8, ITIH4, ITPK1, ITPKA, ITPR1, IVD, JAM3, JPT1, JPT2, JUP, KARS1, KATNB1, KBTBD11, KCNAB2, KCTD12, KCTD16, KCTD8, KGD4, KHDRBS1, KHDRBS3, KHSRP, KIAA0513, KIAA1217, KIAA1549L, KIF1A, KIF2A, KIF3A, KIF5B, KIF5C, KLC1, KLC2, KNG1, KPNB1, KRAS, KRT1, KRT10, KRT2, KRT9, KTN1, KYAT1, L1CAM, L2HGDH, LAMA2, LAMA4, LAMA5, LAMB1, LAMB2, LAMC1, LAMP1, LAMTOR1, LANCL1, LANCL2, LAP3, LARS1, LASP1, LCMT1, LDHA, LDHB, LETM1, LGALS1, LGALS3, LGALS3BP, LGALSL, LGI1, LGI3, LHPP, LIMCH1, LIN7A, LIPE, LLGL1, LMNA, LMNB1, LMNB2, LMO7, LONP1, LPP, LRG1, LRP1, LRPPRC, LRRC40, LRRC47, LRRC57, LRRC8A, LRRFIP1, LRRFIP2, LRSAM1, LSAMP, LSM12, LTA4H, LUM, LY6H, LYPLA2, LYRM4, LYRM7, LZIC, LZTFL1, LZTS3, MACF1, MACROD1, MACROH2A2, MADD, MAG, MAGI2, MANF, MAOA, MAOB, MAP1A, MAP1B, MAP1LC3B, MAP1S, MAP2, MAP2K1, MAP2K2, MAP2K4, MAP4, MAP4K4, MAP6, MAP6D1, MAP7D1, MAPK1, MAPK3, MAPK8IP3, MAPRE1, MAPRE3, MAPT, MARCKS, MARK1, MARK2, MAT2A, MAT2B, MATR3, MBLAC2, MCAM, MCCC1, MCCC2, MCRIP1, MDH1, MDH2, ME1, ME2, ME3, MECP2, METTL26, MFF, MFN2, MGLL, MGST3, MICAL3, MINK1, MIX23, MLC1, MLF2, MMUT, MOB4, MOCS2, MOG, MPI, MPP1, MPP2, MPRIP, MPST, MRAS, MRE11, MRPL12, MRPL44, MRPL49, MRPS22, MSI2, MSN, MSRA, MT-ATP8, MTAP, MTCH1, MTCH2, MTCL3, MTFR1L, MTHFD1, MTM1, MTMR2, MTOR, MTPN, MTSS2, MTX1, MVD, MVP, MYEF2, MYG1, MYH10, MYH11, MYH9, MYL12A, MYL6, MYL6B, MYLK, MYO18A, MYO1D, MYO5A, MYO6, NACA, NADK2, NAE1, NAGK, NAMPT, NANS, NAP1L1, NAP1L4, NAPA, NAPB, NAPEPLD, NAPG, NARS1, NAXD, NAXE, NBEA, NCALD, NCAM1, NCAM2, NCAN, NCDN, NCEH1, NCK2, NCKAP1, NCKIPSD, NCOA7, NDEL1, NDRG1, NDRG2, NDRG3, NDUFA10, NDUFA12, NDUFA13, NDUFA2, NDUFA3, NDUFA5, NDUFA6, NDUFA7, NDUFA8, NDUFA9, NDUFAB1, NDUFAF2, NDUFB10, NDUFB11, NDUFB3, NDUFB4, NDUFB5, NDUFB8, NDUFB9, NDUFC2, NDUFS1, NDUFS2, NDUFS3, NDUFS4, NDUFS5, NDUFS6, NDUFS7, NDUFS8, NDUFV1, NDUFV2, NDUFV3, NEBL, NECAB1, NECAB2, NECAP1, NECTIN1, NEDD4L, NEFH, NEFL, NEFM, NEGR1, NEMF, NENF, NEO1, NES, NFASC, NFS1, NGEF, NHERF1, NHERF2, NID1, NID2, NIF3L1, NIPSNAP1, NIPSNAP2, NIPSNAP3A, NIT2, NLN, NME2, NNT, NONO, NOVA1, NPC2, NPEPL1, NPEPPS, NPLOC4, NPM1, NPTN, NPTX1, NPTXR, NPY, NQO1, NQO2, NRCAM, NRN1, NRXN1, NRXN3, NSF, NSFL1C, NT5C, NT5C2, NT5DC1, NT5DC3, NT5E, NTM, NTRK2, NUCB1, NUCKS1, NUCLEOLIN, NUDC, NUDCD2, NUDCD3, NUDT21, NUDT5, NUMA1, NUMBL, NUP62, NUTF2, OAT, OCIAD1, OCRL, OGA, OGDH, OGDHL, OGN, OGT, OLA1, OLFM1, OMG, OPA1, OPCML, OPLAH, OPTN, ORM1, OSBP, OSBPL1A, OSBPL8, OSTF1, OTUB1, OXCT1, OXR1, P4HB, PA2G4, PABPC1, PACS1, PACSIN1, PACSIN2, PADI2, PAFAH1B1, PAFAH1B2, PAFAH1B3, PAICS, PAIP1, PAK1, PAK2, PAK3, PANK4, PARK7, PARP1, PARVA, PBDC1, PBLD, PBXIP1, PC, PCBD1, PCBD2, PCBP1, PCBP2, PCCA, PCCB, PCDH1, PCDH7, PCDH9, PCLO, PCMT1, PCNP, PCSK1N, PCYOX1, PCYT2, PDAP1, PDCD5, PDCD6, PDCD6IP, PDE1A, PDE1B, PDE2A, PDHA1, PDHB, PDHX, PDIA3, PDIA4, PDIA6, PDLIM3, PDLIM5, PDPK1, PDXK, PDXP, PEA15, PEBP1, PEPD, PEX5L, PFAS, PFDN1, PFDN2, PFDN5, PFDN6, PFKL, PFKM, PFKP, PFN1, PFN2, PGAM1, PGAM2, PGAM5, PGD, PGK1, PGLS, PGM1, PGM2, PGM2L1, PGM3, PGP, PGRMC1, PGRMC2, PHACTR1, PHAF1, PHB1, PHB2, PHF24, PHGDH, PHPT1, PHYHD1, PHYHIP, PHYHIPL, PI4KA, PIK3R1, PIK3R4, PIN1, PIP4K2A, PIP4K2B, PIP4K2C, PIP5K1C, PIR, PITHD1, PITPNA, PITPNB, PITRM1, PKIA, PKM, PKP4, PLAA, PLCB1, PLCD3, PLCG1, PLCL1, PLCL2, PLD3, PLEKHA6, PLIN3, PLP1, PLPBP, PLPP3, PLS3, PLXNA1, PLXNA4, PLXNB1, PLXNB2, PMP2, PMPCB, PMVK, PNP, PNPO, POR, PPA1, PPA2, PPFIA2, PPFIA3, PPIA, PPIB, PPID, PPIH, PPIL3, PPM1A, PPM1F, PPM1H, PPME1, PPP1CB, PPP1R12A, PPP1R1B, PPP1R2, PPP1R7, PPP1R9A, PPP1R9B, PPP2R1A, PPP2R2A, PPP2R5B, PPP2R5D, PPP2R5E, PPP3CA, PPP3CB, PPP3CC, PPP3R1, PPP5C, PPP6R2, PPT1, PRAF2, PRDX1, PRDX2, PRDX3, PRDX4, PRDX5, PRDX6, PRELP, PREP, PREPL, PRKAA1, PRKACA, PRKAG1, PRKAR1A, PRKAR1B, PRKAR2A, PRKAR2B, PRKCA, PRKCB, PRKCE, PRKCG, PRKCSH, PRKDC, PRKRA, PRMT5, PRODH, PRPF19, PRPH, PRPS1, PRPSAP1, PRPSAP2, PRR36, PRRT2, PRRT3, PRUNE2, PRXL2A, PSAP, PSAT1, PSD3, PSIP1, PSMA1, PSMA2, PSMA3, PSMA4, PSMA5, PSMA6, PSMA7, PSMB1, PSMB3, PSMB4, PSMB5, PSMB6, PSMC1, PSMC2, PSMC3, PSMC4, PSMC5, PSMC6, PSMD1, PSMD11, PSMD13, PSMD14, PSMD2, PSMD3, PSMD4, PSMD6, PSMD7, PSMD9, PSME1, PSMF1, PSPC1, PTBP1, PTBP2, PTGES2, PTGES3, PTGR1, PTGR2, PTK2, PTK2B, PTPN1, PTPN11, PTPN23, PTPRD, PTPRN, PTPRN2, PTPRS, PTPRZ1, PTRHD1, PUF60, PURA, PYGB, PYGL, PYGM, QARS1, QDPR, QKI, RAB10, RAB11B, RAB11FIP2, RAB11FIP5, RAB14, RAB18, RAB1B, RAB21, RAB23, RAB2A, RAB33A, RAB39B, RAB3A, RAB3C, RAB3GAP1, RAB3GAP2, RAB4B, RAB5C, RAB6B, RAB7A, RABEP1, RABGGTA, RABL6, RAC1, RACK1, RAD23B, RAE1, RALA, RALGAPB, RAN, RANBP1, RANGAP1, RAP1B, RAP1GAP, RAP1GAP2, RAP2A, RAP2B, RAPGEF2, RAPGEF4, RARS1, RASAL1, RB1CC1, RBM12, RBM14, RBM39, RBP1, RBSN, RCN1, RCN2, RDH11, RDH13, RDX, REEP5, RELCH, RGN, RGS6, RGS7, RHEB, RHOA, RHOB, RHOC, RHOG, RIDA, RILPL1, RIMBP2, RIMS1, RIMS3, RNASE1, RNASET2, RNH1, ROCK2, ROGDI, RPA1, RPA2, RPA3, RPH3A, RPL10, RPL12, RPL18, RPL23A, RPL30, RPL4, RPL5, RPL6, RPL7A, RPLP0, RPLP2, RPN1, RPRD1B, RPS12, RPS13, RPS15A, RPS16, RPS18, RPS19, RPS2, RPS20, RPS27L, RPS3, RPS3A, RPS4X, RPS5, RPS6, RPS6KA2, RPS7, RPS8, RPSA, RSU1, RTCA, RTCB, RTN1, RTN3, RTN4, RTRAF, RUFY3, RUNDC3A, RUVBL1, RUVBL2, S100A1, S100A10, S100A13, S100B, SAA1, SAA2, SAE1, SAMHD1, SAMM50, SARNP, SARS1, SARS2, SBDS, SBF1, SCAI, SCAMP1, SCAMP3, SCAMP5, SCCPDH, SCFD1, SCG2, SCG3, SCN2A, SCP2, SCRN1, SDCBP, SDHA, SDHB, SDR39U1, SEC13, SEC14L2, SEC22B, SEC23A, SEC24B, SEC31A, SELENBP1, SEMA4D, SEPTIN10, SEPTIN11, SEPTIN2, SEPTIN3, SEPTIN4, SEPTIN5, SEPTIN6, SEPTIN7, SEPTIN8, SEPTIN9, SERBP1, SERPINA1, SERPINA3, SERPINB1, SERPINB6, SERPINB9, SERPINC1, SERPINF1, SERPING1, SF3A3, SF3B2, SF3B3, SFPQ, SFXN1, SFXN3, SFXN5, SGIP1, SGTA, SGTB, SH3BGRL, SH3BGRL3, SH3GL1, SH3GL2, SH3GL3, SH3GLB1, SH3GLB2, SH3KBP1, SH3PXD2A, SHANK1, SHANK2, SHANK3, SHMT2, SHTN1, SIRT2, SKP1, SLC12A2, SLC12A5, SLC17A7, SLC1A2, SLC1A3, SLC24A2, SLC25A1, SLC25A11, SLC25A12, SLC25A18, SLC25A22, SLC25A24, SLC25A25, SLC25A27, SLC25A3, SLC25A5, SLC2A3, SLC30A3, SLC32A1, SLC3A2, SLC44A1, SLC44A2, SLC4A1, SLC4A10, SLC4A4, SLC6A17, SLC7A14, SLC8A1, SLC8A2, SLC9A1, SLC9A6, SLIRP, SLK, SMAP1, SMAP2, SMARCC2, SMC3, SMS, SNAP25, SNAP29, SNAP91, SNCA, SNCB, SNCG, SND1, SNPH, SNRPA1, SNRPD2, SNRPG, SNTA1, SNTB1, SNU13, SNX1, SNX12, SNX17, SNX2, SNX27, SNX3, SNX30, SNX4, SNX5, SNX6, SOD1, SOD2, SORBS2, SORD, SORT1, SPAG9, SPARCL1, SPART, SPECC1, SPP1, SPTA1, SPTAN1, SPTB, SPTBN1, SPTBN2, SPTBN4, SQSTM1, SRC, SRCIN1, SRI, SRM, SRP14, SRP54, SRP68, SRP9, SRPK2, SRR, SRRM2, SRSF1, SRSF2, SRSF3, SRSF7, SRXN1, SSB, SSBP1, ST13, STAM, STAT1, STIP1, STK24, STK32C, STMN1, STOM, STOML2, STRAP, STRN, STRN3, STUB1, STUM, STX12, STX1A, STX1B, STX7, STXBP1, STXBP3, STXBP5, STXBP6, SUB1, SUCLA2, SUCLG1, SUCLG2, SUGT1, SUOX, SURF4, SV2A, SV2B, SVIP, SYAP1, SYN1, SYN3, SYNCRIP, SYNGAP1, SYNGR3, SYNJ1, SYNM, SYNPO, SYNPR, SYP, SYT1, SYT12, SYT2, SYT5, SYT7, TAF15, TAGLN, TAGLN2, TAGLN3, TALDO1, TAOK1, TARDBP, TARS1, TAX1BP3, TBC1D10B, TBC1D17, TBC1D24, TBCA, TBCB, TBCC, TBCD, TCEAL3, TCP1, TERF2IP, TF, TFAM, TFG, TGM2, THOP1, THTPA, THY1, TIMM10, TIMM13, TIMM29, TIMM44, TIMM50, TIMM8A, TIMM9, TINAGL1, TIPRL, TJP1, TJP2, TKFC, TKT, TLN1, TLN2, TMED10, TMLHE, TMOD1, TMOD2, TMPO, TMSB4X, TNC, TNIK, TNR, TNS1, TNS3, TOLLIP, TOM1, TOM1L2, TOMM40, TOMM70, TPD52, TPD52L1, TPD52L2, TPI1, TPM1, TPM2, TPM3, TPP1, TPP2, TPPP, TPPP3, TPR, TPT1, TRAP1, TRIM2, TRIM28, TRIM3, TRIO, TRMT112, TRNT1, TSC22D4, TSFM, TSG101, TSLIG3B, TSN, TSNAX, TSPAN15, TST, TTC1, TTC7B, TTR, TTYH1, TUBA1B, TUBA4A, TUBA8, TUBB, TUBB2A, TUBB2B, TUBB4A, TUBB6, TUFM, TWF2, TXN, TXNDC17, TXNDC5, TXNL1, TXNRD1, TXNRD2, U2AF2, UBA1, UBA3, UBA5, UBA52, UBA6, UBAP2L, UBE2I, UBE2K, UBE2L3, UBE2M, UBE2N, UBE2O, UBE2V1, UBE2V2, UBE2Z, UBL4A, UBR4, UBXN1, UBXN6, UCHL1, UCHL5, UFC1, UFL1, UGGT1, UGP2, UMPS, UPF1, UQCRB, UQCRC1, UQCRC2, UQCRFS1, UQCRQ, UROD, USO1, USP11, USP14, USP5, USP7, USP9X, UTRN, VAC14, VAMP1, VAMP2, VAPA, VARS1, VAT1, VAT1L, VBP1, VCAN, VCL, VCP, VCPIP1, VDAC1, VDAC2, VGF, VIM, VPS11, VPS13C, VPS16, VPS26A, VPS26B, VPS35, VPS45, VPS4A, VPS50, VPS51, VPS52, VPS53, VSNL1, VTA1, VTN, WARS1, WASF1, WASHC4, WASL, WBP2, WDFY1, WDR1, WDR13, WDR37, WDR44, WDR47, WDR48, WDR7, WDR77, WFS1, WIPF2, WNK1, WNK2, XPNPEP1, XPO1, XPO7, XPOT, XRCC5, XRCC6, YARS1, YBX1, YKT6, YWHAB, YWHAE, YWHAG, YWHAH, YWHAQ, YWHAZ, ZYX

Column: BPA-31-e12996-s004.xlsx-Diff_proteins_MA__NFT_I-II-Gene
Genes (23): AKR1A1, ALDH4A1, APBB1, ARHGEF11, ARHGEF12, ARPC1B, CAPN5, CIRBP, EPHX2, G3BP2, GSTO1, HNRNPDL, KRT2, MYG1, MYH9, NEDD4L, PDLIM5, PHAF1, PLPP3, PPM1F, PSMB3, PTPRN, TRMT112
